Paper: PMC10035369
Gene lists read by software from the paper's tables and supplementary files (Rummagene). Names were converted to human gene symbols, whatever the organism studied; row order is not kept.

Column: crc-22-0022-s03.xlsx-cell_type_markers-Unnamed_1
Caption: S100A4 (Fibroblasts); and AHSP1, HBA, HBB (Erythrocytes). Detailed cell type markers are listed in **Supplementary Table S1A**  supplementary table 1 shows cell type annotation markers, clinical information of patients, cross-technique comparison of cell subset abundance and expression of cell type marker genes in CITE-seq and CyTOF  Click here for additional data file
Genes (54): B3GAT1 BTLA CCR7 CD160 CD24 CD244 CD27 CD28 CD3D CD3E CD3G CD69 CD8A CD8B CD96 CTLA4 CXCR1 EOMES FAS FASLG FCGR3A FOXP3 GZMA GZMB GZMH H1-2 HAVCR2 ICOS IFNG IGLL1 IKZF2 IL2RA IL2RB IL7R KLRC2 KLRD1 KLRF1 KLRG1 LAG3 LAMP1 MKI67 NCAM1 NKG7 PDCD1 PRF1 SELL SOX4 SPON2 STMN1 TCF7 TIGIT TNFRSF18 VPREB1 VSIR

Column: crc-22-0022-s03.xlsx-ISMMS_CyTOF_markers-Unnamed_1
Genes (27): B3GAT1 CCR7 CD14 CD19 CD226 CD27 CD274 CD28 CD33 CD38 CD4 CD5 CD8A CEACAM8 ENTPD1 FCRL5 ICOS IL3RA IL7R ITGAE KLRC1 KLRG1 KLRK1 NCAM1 PTPRC SDC1 TIGIT

Column: crc-22-0022-s03.xlsx-Emory_CyTOF_markers-Unnamed_1
Genes (28): CCR7 CD14 CD19 CD226 CD27 CD274 CD38 CD4 CD69 CD8A CTLA4 CXCR4 CXCR5 EOMES FAS FOXP3 GATA3 HAVCR2 HNF1A ICOS IL7R ITGAE KLRK1 LAG3 NCAM1 PTPRC TBX21 TIGIT
